Paper: PMC2430197 (part 2 of 3)
Gene lists read by software from the paper's tables and supplementary files (Rummagene). Names were converted to human gene symbols, whatever the organism studied; row order is not kept.

Column: 1471-2172-9-24-S1.xls-2623_downregulated-Common_Name
Genes (1681): AAAS, AACS, AAK1, AARS1, ABCB10, ABCB7, ABCC10, ABCC6, ABHD10, ABHD17A, ABRAXAS1, ACAA1, ACAA2, ACACA, ACACB, ACAD9, ACADM, ACAT1, ACBD6, ACLY, ACOT11, ACOT13, ACOT2, ACOT4, ACOT8, ACP6, ACTB, ACTL6A, ACTN1, ACVR1C, ACY1, ADAM10, ADAMTS2, ADCK1, ADCK2, ADCY3, ADCY7, ADCY9, ADD2, ADD3, ADGRA2, ADGRG5, ADGRG6, ADH5, ADISSP, ADRB2, ADSL, AFF1, AFF3, AGO4, AGPAT2, AGPAT5, AGTPBP1, AGTRAP, AIFM1, AIG1, AIMP2, AIP, AK1, AK2, AKAP1, AKAP13, AKAP7, AKR7A2, AKTIP, ALAD, ALDH18A1, ALDH1L2, ALDH3B1, ALDH5A1, ALDH6A1, ALDH9A1, ALG3, ALG9, ALKBH2, ALKBH3, ALKBH7, AMPD2, ANAPC1, ANAPC4, ANAPC5, ANKLE1, ANKRD35, ANKRD39, ANKRD44, ANKRD45, ANKRD55, ANKZF1, ANO10, ANO6, ANTKMT, ANTXR2, ANXA11, AP1M1, AP1S3, AP4B1, APBA2, APEH, APEX1, APPL1, ARHGAP1, ARHGAP15, ARHGAP17, ARHGAP18, ARHGAP25, ARHGAP30, ARHGAP4, ARHGAP45, ARHGAP9, ARHGEF10, ARHGEF18, ARHGEF19, ARHGEF6, ARHGEF9, ARL17A, ARL3, ARMC1, ARMCX5, ARRDC1, ARSD, ARV1, ARX, ASL, ASPSCR1, ASRGL1, ATG10, ATG16L2, ATIC, ATM, ATOSA, ATP23, ATP2A3, ATP2B4, ATP5F1A, ATP5F1C, ATP5F1D, ATP5IF1, ATP6V0E2, ATP8B3, ATP8B4, ATPAF1, ATRN, ATXN1, ATXN10, AUH, B3GALNT1, B3GAT3, B3GNT2, B3GNT7, B3GNT8, BABAM1, BABAM2, BACE1, BAHCC1, BANK1, BBS10, BBS2, BCAT2, BCKDHA, BCKDHB, BCL2, BCR, BDH1, BDH2, BICDL1, BICRAL, BIK, BIN2, BIVM, BKGD, BLTP1, BLTP2, BMP8B, BNIP3, BOLA1, BOP1, BPNT1, BRAT1, BRI3BP, BSPRY, BTBD2, BTF3L4, BTK, BTN3A2, BTN3A3, C11orf21, C17orf75, C1GALT1C1, C1RL, C5, CA2, CABIN1, CACNA2D3, CACYBP, CAD, CALCOCO2, CAMK1, CAMK2G, CAMSAP2, CAPN1, CAPN3, CAPRIN1, CARD8, CARD9, CARHSP1, CARNMT1, CASD1, CAST, CAT, CBFA2T3, CBR1, CBR4, CBS, CBX3, CBX7, CCDC112, CCDC125, CCDC22, CCDC28A, CCDC6, CCDC85B, CCDC88C, CCDC91, CCNB1IP1, CCNDBP1, CCNG1, CCNG2, CCS, CCSAP, CCT8, CD180, CD300A, CD300C, CD300LF, CD33, CD47, CD99L2, CDC123, CDC14B, CDC50A, CDCA7, CDCA7L, CDIN1, CDIPT, CDK18, CDK20, CDK5, CDON, CDT1, CEACAM21, CELF2, CENPV, CEP41, CEP44, CEP63, CEP68, CETN3, CFAP298, CFAP68, CFAP97, CFDP1, CGNL1, CHCHD5, CHEK2, CHKA, CHST12, CHST13, CHST5, CIAO2A, CIDEB, CILK1, CIPC, CIRBP, CITED2, CITED4, CKAP5, CKLF, CLCN6, CLCN7, CLDN12, CLEC3B, CLMB, CLN6, CLNS1A, CLSTN1, CLTCL1, CNDP2, CNIH4, CNN2, CNOT8, CNPPD1, CNPY3, CNR1, CNTRL, COG2, COG4, COG5, COG7, COL18A1, COL8A2, COL9A3, COMMD4, COMMD8, COMMD9, COPG2, COPS7A, COPZ1, COQ3, COQ8A, CORO1A, CORO1B, CORO2A, COX11, COX14, COX15, COX18, CPNE1, CPNE3, CPSF1, CPSF3, CPT1A, CRAT, CRBN, CREB3L2, CREB3L4, CRIPT, CRISPLD1, CRLS1, CRYZ, CSK, CSTPP1, CTBP2, CTBS, CTPS2, CTR9, CUL4B, CUTC, CUX2, CWC27, CWF19L2, CX3CR1, CXCR2, CYBC1, CYBRD1, CYP2S1, CYP46A1, CYP4V2, CYSLTR1, CZIB, DAB1, DAB2, DACH1, DARS1, DARS2, DBNDD2, DBP, DCAF8, DCPS, DCTN1, DCTPP1, DCXR, DDAH1, DDB2, DDHD2, DDX41, DDX54, DEAF1, DEF6, DENND10, DENND2D, DENND3, DEPTOR, DERA, DESI2, DET1, DEXI, DGAT1, DGCR2, DGKD, DGKG, DGLUCY, DHCR24, DHODH, DHPS, DHRS4, DHRS7B, DHRS9, DHTKD1, DHX40, DIMT1, DIPK1B, DIRAS1, DISC1, DLAT, DMAC1, DMAC2L, DMAP1, DMRT2, DMRT3, DNAAF5, DNAJB1, DNAJC13, DNAJC18, DNAJC19, DNASE1L1, DOCK11, DOCK2, DOCK5, DOCK8, DOP1B, DORIP1, DPH5, DRAM2, DTD2, DUS4L, DUSP3, DUSP7, DVL2, DYNC2H1, DYNC2LI1, DZANK1, DZIP1L, DZIP3, EAF2, EAPP, EARS2, EBAG9, EBP, EBPL, ECH1, ECHDC1, ECI1, EDEM2, EEF1E1, EEF2K, EEIG2, EHHADH, EHMT2, EIF2A, EIF2AK1, EIF2AK4, EIF3A, EIF3D, EIF3E, EIF3F, EIF3M, EIF4A2, EIF4B, EIF4E, EIF4EBP1, EIPR1, ELAC2, ELMO1, ELP1, ELP4, EMG1, ENDOD1, ENDOG, ENG, ENOSF1, ENTPD5, ENTREP3, EPG5, EPHB1, EPHX2, EPRS1, ERCC1, ERCC2, ERCC5, ERG28, ERI2, ERI3, ERLIN1, ERLIN2, ERMARD, ERMP1, ERP29, ESD, ESYT1, ESYT2, EVI2B, EVL, EXD2, EXOC2, EXOC3, EXOSC1, EXOSC5, EXOSC7, EXTL2, F13A1, FAABTP, FAH, FAM117A, FAM117B, FAM163A, FAM168A, FAM20C, FAM216A, FAM78A, FAM8A1, FANCF, FAR2, FARSA, FBXL20, FBXL4, FBXO25, FBXO31, FBXO4, FBXO41, FBXW9, FCGR1A, FDFT1, FECH, FERMT1, FES, FGD3, FH, FHL1, FIG4, FLI1, FLNA, FLOT2, FLT3, FMC1, FOCAD, FOSL2, FOXK1, FOXN3, FOXP1, FOXP2, FOXRED1, FOXRED2, FPGS, FRAT1, FRAT2, FRMD3, FRMD4A, FRMD4B, FRY, FTO, FTSJ1, FUCA1, FUT4, FUT8, FXN, FXR1, FYB1, FZD2, FZD6, G6PC3, GAB2, GADD45GIP1, GALC, GALK1, GALNT12, GALT, GANC, GAREM2, GART, GATB, GATM, GBA1, GCA, GCAT, GCDH, GCSH, GDE1, GEMIN5, GET1, GET3, GFI1, GFM2, GGA2, GHDC, GIMAP2, GIMAP6, GIT1, GLB1, GLE1, GLMP, GLOD4, GLRB, GLRX, GLT8D1, GLUD2, GLUL, GMCL1, GMDS, GMPR2, GMPS, GNAI1, GNB5, GNG7, GOLGA1, GOLGA8G, GOLM2, GOLPH3L, GOT1, GPA33, GPD1L, GPHN, GPN1, GPN3, GPR135, GPR18, GPR63, GPRASP2, GPS1, GPX1, GPX7, GRHPR, GRK2, GSDMD, GSE1, GSS, GSTM4, GSTZ1, GTF3C3, GTSF1, GYG1, GYG2, H6PD, HACL1, HACL2, HADH, HADHA, HAL, HARS2, HAUS4, HDAC4, HDAC5, HDAC9, HDDC3, HDHD3, HDHD5, HEBP2, HEMK1, HEMK2, HENMT1, HERC2, HES6, HEYL, HGSNAT, HHEX, HIBADH, HIBCH, HINFP, HINT2, HIPK1, HIRIP3, HK2, HLTF, HMBS, HMG20B, HMGCR, HNF4G, HNRNPDL, HNRNPUL1, HOMER3, HP, HPDL, HPF1, HPS4, HSD17B11, HSPB1, IARS2, ICA1, ICAM2, ICE2, IDH1, IDH3G, IFFO1, IFT122, IFT27, IFT38, IFT56, IFT74, IFTAP, IGBP1, IGF2BP2, IK, IKBIP, IKZF5, IMP3, IMPA2, IMPACT, IMPDH1, IMPDH2, ING4, INO80E, INPP4A, INPP5A, INPP5D, INTS10, INTS13, INTS4, IRAG2, IRAK1BP1, IRF2BP2, IRF2BPL, IRF3, IRF5, IRF8, IRS2, IRX3, IRX5, ISCA2, ITGA4, ITGAL, ITGB7, ITPK1, ITPR1, ITPR2, IVD, JARID2, JCAD, JKAMP, JMJD4, JMY, JPT1, KANK1, KATNB1, KBTBD11, KBTBD7, KCNAB2, KCNMB1, KCNN2, KCNQ4, KDELR3, KDM1A, KDM3A, KDSR, KGD4, KIAA0319L, KIAA0586, KIAA0930, KIAA1958, KIF17, KIF22, KIFAP3, KLHDC2, KLHDC3, KLHL24, KLHL6, KLHL7, KRTAP4-7, KSR1, L3MBTL1, LACTB2, LAIR1, LAMP5, LAMTOR1, LANCL1, LARP1, LAS1L, LCP2, LDLR, LDLRAP1, LEPR, LGALS9, LGR4, LIMA1, LIPT1, LIX1L, LMBR1, LMO2, LNPEP, LPCAT3, LPCAT4, LRMDA, LRP3, LRP5, LRRC17, LRRC34, LRRC3B, LRRFIP1, LSM4, LSM7, LTA4H, LTB4R, LYL1, LYPLA1, LYPLAL1, LYRM7, LYSET, LZTFL1, MACF1, MAD1L1, MAGEB2, MAN1B1, MAN1C1, MANBA, MAP2K5, MAP3K6, MAP4K1, MAPK12, MAPKAP1, MAPKAPK3, MAPRE2, MARVELD1, MAT2B, MBD5, MBNL1, MBTPS1, MCAM, MCAT, MCCC1, MCEE, MCM5, MDH1, MDH2, MDN1, ME2, MED11, MED24, MED25, MED30, MEF2D, MEIOB, MESD, METAP1, METTL13, METTL17, METTL5, MFNG, MGA, MGST2, MIA3, MICAL1, MICAL2, MID1IP1, MIF4GD, MIMS2, MINK1, MIPEP, MLEC, MLKL, MLLT10, MLX, MLXIP, MLYCD, MMACHC, MMS19, MMUT, MNDA, MPG, MPI, MPPE1, MPRIP, MPST, MRPL1, MRPL12, MRPL16, MRPL18, MRPL2, MRPL24, MRPL3, MRPL33, MRPL34, MRPL40, MRPL43, MRPL55, MRPL58, MRPS12, MRPS14, MRPS21, MRPS23, MRPS25, MRPS26, MRPS27, MRPS33, MRPS34, MRPS35, MRTFA, MS4A3, MS4A4A, MS4A6A, MSI2, MSRB2, MSRB3, MTARC1, MTARC2, MTBP, MTERF2, MTFR1, MTHFD1, MTIF2, MTM1, MTMR1, MTMR12, MTMR4, MTR, MTX1, MTX2, MUS81, MVB12A, MVB12B, MXI1, MYADM, MYB, MYC, MYCBP, MYEF2, MYO18A, MYOF, NAE1, NAGA, NAGLU, NAGPA, NAIP, NAPRT, NARF, NARS2, NASP, NAT10, NAT14, NCALD, NCAM2, NCF4, NCKIPSD, NCOR1, NDFIP1, NDRG1, NDRG2, NDUFS2, NDUFS3, NDUFS4, NDUFS7, NDUFS8, NEDD9, NEFH, NEK3, NFAM1, NFATC1, NFE2, NFE2L2, NFS1, NGLY1, NHERF1, NIF3L1, NIPAL2, NIPAL3, NIPSNAP1, NIPSNAP2, NIT2, NKAP, NLE1, NLRC3, NLRC5, NLRX1, NME1, NME7, NMI, NMNAT3, NMRAL1, NNT, NOA1, NOB1, NPEPL1, NPRL2, NPRL3, NR1H3, NR2F6, NREP, NSMCE1, NSMCE4A, NSUN5, NTAQ1, NTHL1, NTPCR, NUBPL, NUCB2, NUDCD2, NUDCD3, NUDT13, NUDT16, NUDT16L1, NUDT18, NUDT2, NUDT22, NUDT4, NUDT5, NUDT6, NUP133, NUP210, NUPR1, NXN, NXPE3, OAF, OBSL1, OCEL1, OCIAD2, OGFOD2, OGG1, OMA1, ORAI3, ORC2, ORC4, ORC5, OSBPL1A, OSBPL5, OSBPL8, OSBPL9, OSGEP, OSGEPL1, OSR2, OTUB2, OTULINL, OXA1L, OXCT2, OXNAD1, OXR1, P2RX1, P2RY2, P2RY8, PAAF1, PACC1, PACS2, PAFAH1B3, PAICS, PAIP1, PALM2AKAP2, PARL, PARN, PARP1, PARP4, PARP8, PARVB, PARVG, PATZ1, PCBD1, PCCA, PCCB, PCDHA9, PCDHB6, PCID2, PCIF1, PCK2, PCMTD2, PCYOX1, PCYOX1L, PCYT1B, PCYT2, PDCD2, PDCD4, PDCL3, PDE3B, PDE4DIP, PDE7B, PDE9A, PDF, PDGFD, PDHA1, PDHB, PDK2, PDLIM1, PDLIM2, PDPR, PEBP1, PECR, PEX1, PEX11B, PEX3, PEX6, PEX7, PFAS, PFDN4, PGLS, PGM1, PGM2, PGPEP1, PHACTR3, PHB1, PHB2, PHLPP1, PIERCE2, PIGB, PIGM, PIGN, PIGP, PIGU, PIH1D1, PIK3C2B, PIK3CB, PIK3R2, PIMREG, PIN1, PIN4, PIP4P2, PIPOX, PKN1, PKP4, PLA2G12A, PLA2G15, PLCG2, PLD1, PLEKHA2, PLEKHH1, PLOD1, PMS1, PMVK, PNKD, PNKP, PNMA6A, PNPLA3, PNPLA6, PNPO, POC1A, POLB, POLD1, POLD4, POLG2, POLI, POLR1B, POLR1G, POLR2G, POLR3B, POLR3GL, POLR3H, POMGNT2, PON2, POP5, POU2F1, POU4F2, PPA1, PPIE, PPIL3, PPIP5K2, PPM1E, PPM1H, PPOX, PPP1CC, PPP1R21, PPP1R27, PPP1R3E, PPP2R5C, PPP2R5D, PRAM1, PRDX3, PREB, PREX1, PRG2, PRG4, PRKACB, PRKAR2B, PRKX, PRLR, PRMT2, PRMT3, PRMT5, PRMT7, PRPS1, PRSS12, PSD4, PSEN2, PSIP1, PSMB10, PSMB8, PSMB9, PSMF1, PSMG1, PSTPIP1, PTBP3, PTCD2, PTDSS1, PTER, PTGES3, PTGR2, PTGR3, PTHLH, PTK2, PTK2B, PTPA, PTPN18, PTPN22, PTPN23, PTPRA, PTPRN2, PWWP2B, PYCARD, PYCR2, PYCR3, PYGL, QDPR, QPRT, QTGAL, RAB33A, RAB37, RAB3D, RAB40B, RAD17, RAD51B, RALBP1, RANGAP1, RANGRF, RAP1GDS1, RASA3, RASGRP2, RB1CC1, RBCK1, RBFA, RBKS, RBL2, RCCD1, RCHY1, RCL1, RECK, REPIN1, RERE, RET, RETREG2, REXO2, RFXANK, RGS14, RGS18, RGS19, RHEX, RHOBTB1, RHOBTB2, RHOT1, RIDA, RIMS3, RIOX2, RIPK3, RIPOR1, RITA1, RMDN1, RMND1, RMND5A, RNASEH2B, RNASET2, RNF113A, RNF13, RNF166, RNF175, RNF187, RNF26, RNF44, RNF5, RNH1, RNPEP, RNPEPL1, ROGDI, RPAIN, RPE, RPIA, RPL13A, RPP25, RPP40, RPRD1A, RPSA, RPUSD3, RRAS, RSL1D1, RSL24D1, RTRAF, RUBCNL, RUNX2, RUSF1, RUVBL1, RUVBL2, RWDD2A, RWDD2B, RXFP1, SAC3D1, SAMD13, SAMM50, SAPCD2, SARAF, SASH1, SATL1, SAYSD1, SCAMP1, SCAMP4, SCAMP5, SCAP, SCAPER, SCARB1, SCARB2, SCCPDH, SCFD2, SCLY, SCOC, SCRIB, SCRN2, SCRN3, SDCCAG8, SDHAF3, SDK1, SDSL, SEC16B, SELPLG, SEMA4D, SENP6, SEPHS1, SERBP1, SERGEF, SERINC3, SERPINB10, SERPINB2, SERPINH1, SESN1, SESN3, SETD4, SETDB2, SF3A2, SF3A3, SFXN3, SFXN4, SGSM3, SH3BGRL2, SH3GLB2, SHMT1, SIGIRR, SIGMAR1, SIMC1, SIPA1, SIRPB1, SIRT7, SKAP2, SKIC3, SKIC8, SLAIN1, SLC10A3, SLC12A9, SLC15A4, SLC17A5, SLC19A1, SLC1A1, SLC1A4, SLC1A5, SLC22A16, SLC22A5, SLC25A1, SLC25A10, SLC25A15, SLC25A22, SLC25A30, SLC25A37, SLC26A2, SLC27A2, SLC27A3, SLC29A1, SLC2A13, SLC2A4RG, SLC2A5, SLC2A9, SLC33A2, SLC35B2, SLC35B4, SLC35E2B, SLC35G2, SLC38A5, SLC39A10, SLC39A11, SLC39A3, SLC39A4, SLC41A3, SLC43A1, SLC44A1, SLC45A4, SLC66A1, SLC66A3, SLC67A1, SLC8A1, SLCO4C1, SLFN12, SLITRK5, SLX1B, SMAD3, SMAD6, SMARCA2, SMARCAD1, SMARCAL1, SMIM11, SMIM8, SMYD3, SNAPC3, SNAPC5, SNRNP25, SNTB1, SNU13, SNUPN, SNX1, SNX10, SNX14, SNX17, SNX18, SNX24, SNX30, SNX7, SORBS3, SORD, SOX12, SP2, SPATA13, SPATA7, SPATC1L, SPECC1, SPG11, SPIDR, SPPL2B, SPR, SPTBN1, SPTLC2, SQLE, SREBF1, SREK1IP1, SRPK2, SRSF8, SSBP4, SSH3, SSNA1, ST14, ST3GAL3, ST6GALNAC4, STAG2, STAR, STARD13, STAU2, STEAP3, STIMATE, STK24, STK32C, STK38L, STOML2, STRBP, STUB1, STX7, STX8, STXBP2, STXBP6, SUCLG2, SULT1A3, SUMF1, SUN2, SUPT3H, SUSD3, SYK, SYNCRIP, SYNJ2, SYNPO2, SYTL1, TADA3, TARBP1, TASL, TAX1BP1, TBC1D1, TBC1D14, TBC1D15, TBC1D22A, TBC1D32, TBC1D5, TBC1D7, TBC1D8B, TBCB, TBCE, TBL1XR1, TCAIM, TCEA2, TCEA3, TCFL5, TCIRG1, TCTA, TDRD3, TDRD7, TEAD4, TEC, TESC, TESMIN, TEX15, TEX264, TFB1M, TFDP2, TFIP11, TGM4, TGM5, THAP6, THBS4, THOC3, THYN1, TIMM8A, TIMP2, TK2, TLE1, TLR2, TM7SF2, TM7SF3, TMCO6, TMEM101, TMEM106B, TMEM121B, TMEM131L, TMEM14A, TMEM154, TMEM160, TMEM164, TMEM187, TMEM229B, TMEM243, TMEM42, TMEM50B, TMEM53, TMEM63A, TMEM71, TMEM87B, TMEM9, TMEM97, TMOD1, TMT1A, TMT1B, TMTC4, TNFSF13, TNRC6C, TNS1, TNS3, TOM1L1, TOMM20, TOP2B, TOR2A, TPCN1, TPK1, TPM1, TPP2, TPRG1L, TRAF3IP3, TRAM2, TRANK1, TRAP1, TRAPPC2, TRAPPC9, TRHDE, TRIM14, TRIM45, TRIM58, TRPC5, TRPM2, TRPM4, TRPM8, TRPT1, TRPV2, TSEN15, TSEN2, TSHZ1, TSNAX, TSPAN2, TSPAN32, TST, TTBK2, TTC39C, TTC5, TTC7A, TTC8, TTC9C, TTLL1, TTLL12, TUBA4A, TXLNG, TXNRD2, TXNRD3, U2SURP, UBA7, UBAC2, UBE2E3, UBE2J1, UBE3D, UBE4B, UBL4A, UBL7, UBR5, UBTF, UCHL5, UCK2, UHRF2, UNC13D, UNC93B1, UQCC2, URGCP, USP2, USP21, USP31, USP32, USP4, USP48, UTP6, UTRN, UVRAG, VAMP4, VAMP8, VANGL1, VDAC3, VIT, VKORC1L1, VLDLR, VPS13A, VPS25, VPS26B, VPS28, VPS35, VPS36, WAS, WASHC2A, WASHC2C, WASHC3, WASHC5, WDFY2, WDFY4, WDR12, WDR18, WDR3, WDR41, WDR45, WDR49, WDR54, WDR59, WDR70, WDR74, WDR91, WIPF1, WIPI2, WLS, WWC1, WWOX, XK, XPC, XPNPEP3, XPOT, XYLT2, YIF1B, YIPF3, YPEL3, ZBTB44, ZBTB47, ZC3H6, ZC4H2, ZCCHC7, ZDHHC12, ZDHHC23, ZDHHC3, ZDHHC4, ZFAND1, ZFP28, ZFP36L2, ZFP64, ZFP69, ZFP90, ZFTRAF1, ZFYVE26, ZHX3, ZMAT5, ZMYM3, ZMYND12, ZNF114, ZNF19, ZNF285, ZNF296, ZNF302, ZNF395, ZNF438, ZNF439, ZNF500, ZNF512, ZNF521, ZNF536, ZNF557, ZNF57, ZNF589, ZNF618, ZNF627, ZNF639, ZNF652, ZNF658, ZNF662, ZNF692, ZNF74, ZNF766, ZNF77, ZNRD2, ZNRF2, ZRANB3, ZSCAN2

Column: 1471-2172-9-24-S1.xls-2623_downregulated-Gene_Symbol
Genes (1645): AAAS, AACS, AAK1, AARS1, ABCB10, ABCB7, ABCC10, ABCC6, ABHD10, ABHD17A, ABRAXAS1, ACAA1, ACAA2, ACACA, ACACB, ACAD9, ACADM, ACAT1, ACBD6, ACLY, ACOT11, ACOT13, ACOT4, ACOT8, ACP6, ACTL6A, ACTN1, ACVR1C, ACY1, ADAM10, ADAMTS2, ADCK1, ADCK2, ADCY3, ADCY7, ADCY9, ADD2, ADD3, ADGRA2, ADGRG5, ADGRG6, ADH5, ADISSP, ADRB2, ADSL, AFF1, AFF3, AGO4, AGPAT2, AGPAT5, AGTPBP1, AGTRAP, AIFM1, AIG1, AIMP2, AIP, AK1, AK2, AKAP1, AKAP13, AKAP7, AKR7A2, AKTIP, ALAD, ALDH18A1, ALDH1L2, ALDH3B1, ALDH5A1, ALDH6A1, ALDH9A1, ALG3, ALG9, ALKBH2, ALKBH3, ALKBH7, AMPD2, ANAPC1, ANAPC4, ANAPC5, ANKLE1, ANKRD35, ANKRD39, ANKRD44, ANKRD45, ANKRD55, ANKZF1, ANO10, ANO6, ANTKMT, ANTXR2, ANXA11, AP1M1, AP1S3, AP4B1, APBA2, APEH, APEX1, APPL1, ARHGAP1, ARHGAP15, ARHGAP17, ARHGAP18, ARHGAP25, ARHGAP30, ARHGAP4, ARHGAP45, ARHGAP9, ARHGEF10, ARHGEF18, ARHGEF19, ARHGEF6, ARHGEF9, ARL17A, ARL3, ARMC1, ARMCX5, ARRDC1, ARSD, ARV1, ARX, ASL, ASPSCR1, ASRGL1, ATG10, ATG16L2, ATIC, ATM, ATOSA, ATP23, ATP2A3, ATP2B4, ATP5F1A, ATP5F1C, ATP5F1D, ATP5IF1, ATP6V0E2, ATP8B3, ATP8B4, ATPAF1, ATRN, ATXN1, ATXN10, AUH, B3GALNT1, B3GAT3, B3GNT2, B3GNT7, B3GNT8, BABAM1, BABAM2, BACE1, BAHCC1, BANK1, BBS10, BBS2, BCAT2, BCKDHA, BCKDHB, BCL2, BCR, BDH1, BDH2, BICDL1, BICRAL, BIK, BIN2, BIVM, BKGD, BLTP1, BLTP2, BMP8B, BNIP3, BOLA1, BPNT1, BRAT1, BRI3BP, BSPRY, BTBD2, BTF3L4, BTK, BTN3A2, C11orf21, C17orf75, C1GALT1C1, C1RL, C5, CA2, CABIN1, CACNA2D3, CACYBP, CALCOCO2, CAMK1, CAMK2G, CAMSAP2, CAPN1, CAPN3, CAPRIN1, CARD8, CARD9, CARHSP1, CARNMT1, CASD1, CAST, CAT, CBFA2T3, CBR1, CBR4, CBS, CBX7, CCDC112, CCDC125, CCDC22, CCDC28A, CCDC6, CCDC85B, CCDC88C, CCDC91, CCNB1IP1, CCNDBP1, CCNG1, CCNG2, CCS, CCSAP, CCT8, CD180, CD300A, CD300C, CD300LF, CD33, CD47, CD99L2, CDC123, CDC14B, CDC50A, CDCA7, CDCA7L, CDIN1, CDIPT, CDK18, CDK20, CDK5, CDON, CDT1, CEACAM21, CELF2, CENPV, CEP41, CEP44, CEP63, CEP68, CETN3, CFAP298, CFAP68, CFAP97, CFDP1, CGNL1, CHCHD5, CHEK2, CHKA, CHST12, CHST13, CHST5, CIAO2A, CIDEB, CILK1, CIPC, CIRBP, CITED2, CITED4, CKAP5, CKLF, CLCN6, CLCN7, CLDN12, CLEC3B, CLMB, CLN6, CLNS1A, CLSTN1, CLTCL1, CNDP2, CNIH4, CNN2, CNOT8, CNPPD1, CNPY3, CNR1, CNTRL, COG2, COG4, COG5, COG7, COL18A1, COL8A2, COL9A3, COMMD4, COMMD8, COMMD9, COPG2, COPS7A, COPZ1, COQ3, COQ8A, CORO1A, CORO1B, CORO2A, COX11, COX14, COX15, COX18, CPNE1, CPNE3, CPSF1, CPSF3, CPT1A, CRAT, CRBN, CREB3L2, CREB3L4, CRIPT, CRISPLD1, CRLS1, CRYZ, CSK, CSTPP1, CTBS, CTPS2, CTR9, CUL4B, CUTC, CUX2, CWC27, CWF19L2, CX3CR1, CXCR2, CYBC1, CYBRD1, CYP2S1, CYP46A1, CYP4V2, CYSLTR1, CZIB, DAB2, DACH1, DARS1, DARS2, DBNDD2, DBP, DCAF8, DCPS, DCTN1, DCTPP1, DCXR, DDAH1, DDB2, DDHD2, DDX41, DDX54, DEAF1, DEF6, DENND10, DENND2D, DENND3, DEPTOR, DERA, DESI2, DET1, DEXI, DGCR2, DGKD, DGKG, DGLUCY, DHCR24, DHODH, DHPS, DHRS4, DHRS7B, DHRS9, DHTKD1, DHX40, DIMT1, DIPK1B, DIRAS1, DISC1, DLAT, DMAC1, DMAC2L, DMAP1, DMRT2, DMRT3, DNAAF5, DNAJB1, DNAJC13, DNAJC18, DNAJC19, DNASE1L1, DOCK11, DOCK2, DOCK5, DOCK8, DOP1B, DPH5, DRAM2, DTD2, DUS4L, DUSP3, DUSP7, DVL2, DYNC2H1, DYNC2LI1, DZANK1, DZIP1L, DZIP3, EAF2, EAPP, EARS2, EBAG9, EBP, EBPL, ECH1, ECHDC1, ECI1, EDEM2, EEF1E1, EEF2K, EEIG2, EHHADH, EHMT2, EIF2A, EIF2AK1, EIF2AK4, EIF3A, EIF3D, EIF3E, EIF3F, EIF3M, EIF4A2, EIF4B, EIF4EBP1, EIPR1, ELAC2, ELMO1, ELP1, ELP4, EMG1, ENDOD1, ENDOG, ENG, ENOSF1, ENTPD5, ENTREP3, EPG5, EPHB1, EPHX2, EPRS1, ERCC1, ERCC2, ERCC5, ERG28, ERI2, ERI3, ERLIN1, ERLIN2, ERMARD, ERMP1, ERP29, ESD, ESYT1, ESYT2, EVI2B, EVL, EXD2, EXOC2, EXOC3, EXOSC1, EXOSC5, EXOSC7, EXTL2, F13A1, FAABTP, FAH, FAM117A, FAM117B, FAM163A, FAM168A, FAM20C, FAM216A, FAM78A, FAM8A1, FANCF, FAR2, FARSA, FBXL20, FBXL4, FBXO25, FBXO31, FBXO4, FBXO41, FBXW9, FCGR1A, FDFT1, FECH, FERMT1, FES, FGD3, FH, FHL1, FIG4, FLI1, FLNA, FLOT2, FLT3, FMC1, FOCAD, FOSL2, FOXK1, FOXN3, FOXP1, FOXP2, FOXRED1, FOXRED2, FPGS, FRAT1, FRAT2, FRMD3, FRMD4A, FRMD4B, FRY, FTO, FTSJ1, FUCA1, FUT4, FUT8, FXN, FXR1, FYB1, FZD2, FZD6, G6PC3, GAB2, GADD45GIP1, GALC, GALK1, GALNT12, GANC, GAREM2, GART, GATB, GATM, GCA, GCAT, GCDH, GDE1, GEMIN5, GET1, GET3, GFI1, GFM2, GGA2, GHDC, GIMAP2, GIMAP6, GIT1, GLB1, GLE1, GLMP, GLOD4, GLRB, GLRX, GLT8D1, GLUD2, GLUL, GMCL1, GMDS, GMPR2, GMPS, GNAI1, GNB5, GNG7, GOLGA1, GOLM2, GOLPH3L, GOT1, GPA33, GPD1L, GPHN, GPN1, GPN3, GPR135, GPR18, GPR63, GPRASP2, GPS1, GPX1, GPX7, GRHPR, GRK2, GSDMD, GSE1, GSS, GSTM4, GSTZ1, GTF3C3, GTSF1, GYG1, GYG2, H6PD, HACL1, HACL2, HADH, HADHA, HAL, HARS2, HAUS4, HDAC4, HDAC5, HDAC9, HDDC3, HDHD3, HDHD5, HEBP2, HEMK1, HEMK2, HENMT1, HERC2, HES6, HEYL, HHEX, HIBADH, HIBCH, HINFP, HINT2, HIPK1, HIRIP3, HK2, HLTF, HMBS, HMG20B, HMGCR, HNF4G, HNRNPDL, HNRNPUL1, HOMER3, HP, HPDL, HPF1, HPS4, HSD17B11, IARS2, ICA1, ICAM2, ICE2, IDH1, IDH3G, IFFO1, IFT122, IFT38, IFT56, IFT74, IFTAP, IGBP1, IGF2BP2, IK, IKBIP, IKZF5, IMP3, IMPA2, IMPACT, IMPDH1, IMPDH2, ING4, INO80E, INPP4A, INPP5A, INPP5D, INTS10, INTS13, INTS4, IRAG2, IRAK1BP1, IRF2BP2, IRF2BPL, IRF3, IRF5, IRF8, IRS2, IRX3, IRX5, ISCA2, ITGA4, ITGAL, ITGB7, ITPK1, ITPR1, IVD, JARID2, JCAD, JKAMP, JMJD4, JMY, JPT1, KANK1, KATNB1, KBTBD11, KBTBD7, KCNAB2, KCNMB1, KCNN2, KCNQ4, KDELR3, KDM1A, KDM3A, KDSR, KGD4, KIAA0319L, KIAA0586, KIAA0930, KIAA1958, KIF17, KIF22, KIFAP3, KLHDC2, KLHDC3, KLHL24, KLHL6, KLHL7, KRTAP4-7, KSR1, L3MBTL1, LACTB2, LAIR1, LAMP5, LAMTOR1, LANCL1, LARP1, LAS1L, LCP2, LDLR, LDLRAP1, LEPR, LGALS9, LGR4, LIMA1, LIPT1, LIX1L, LMBR1, LMO2, LNPEP, LPCAT3, LPCAT4, LRMDA, LRP3, LRP5, LRRC17, LRRC34, LRRC3B, LRRFIP1, LSM4, LSM7, LTA4H, LTB4R, LYL1, LYPLA1, LYPLAL1, LYRM7, LYSET, LZTFL1, MACF1, MAD1L1, MAGEB2, MAN1B1, MAN1C1, MANBA, MAP2K5, MAP3K6, MAP4K1, MAPK12, MAPKAP1, MAPKAPK3, MAPRE2, MARVELD1, MAT2B, MBD5, MBNL1, MBTPS1, MCAM, MCAT, MCCC1, MCEE, MCM5, MDH1, MDH2, MDN1, ME2, MED11, MED24, MED25, MED30, MEF2D, MEIOB, MESD, METAP1, METTL13, METTL17, METTL5, MFNG, MGA, MGST2, MIA3, MICAL1, MICAL2, MID1IP1, MIF4GD, MIMS2, MINK1, MIPEP, MLEC, MLKL, MLLT10, MLX, MLXIP, MLYCD, MMACHC, MMS19, MMUT, MNDA, MPG, MPI, MPPE1, MPRIP, MPST, MRPL1, MRPL12, MRPL16, MRPL18, MRPL2, MRPL24, MRPL3, MRPL33, MRPL34, MRPL40, MRPL43, MRPL55, MRPL58, MRPS12, MRPS14, MRPS21, MRPS23, MRPS25, MRPS26, MRPS27, MRPS33, MRPS34, MRPS35, MRTFA, MS4A3, MS4A4A, MS4A6A, MSI2, MSRB2, MSRB3, MTARC1, MTARC2, MTBP, MTERF2, MTFR1, MTHFD1, MTIF2, MTM1, MTMR1, MTMR12, MTMR4, MTR, MTX1, MTX2, MUS81, MVB12A, MVB12B, MXI1, MYADM, MYB, MYC, MYCBP, MYEF2, MYO18A, MYOF, NAE1, NAGA, NAGLU, NAGPA, NAPRT, NARF, NARS2, NASP, NAT10, NAT14, NCALD, NCAM2, NCF4, NCKIPSD, NCOR1, NDFIP1, NDRG1, NDRG2, NDUFS2, NDUFS3, NDUFS4, NDUFS7, NDUFS8, NEDD9, NEFH, NEK3, NFAM1, NFATC1, NFE2, NFE2L2, NFS1, NGLY1, NHERF1, NIF3L1, NIPAL2, NIPAL3, NIPSNAP1, NIPSNAP2, NIT2, NKAP, NLE1, NLRC3, NLRC5, NLRX1, NME1, NME7, NMI, NMNAT3, NMRAL1, NNT, NOA1, NOB1, NPEPL1, NPRL2, NPRL3, NR1H3, NR2F6, NREP, NSMCE1, NSMCE4A, NSUN5, NTAQ1, NTHL1, NTPCR, NUBPL, NUCB2, NUDCD2, NUDCD3, NUDT13, NUDT16, NUDT16L1, NUDT18, NUDT2, NUDT22, NUDT4, NUDT5, NUDT6, NUP133, NUP210, NUPR1, NXN, NXPE3, OAF, OBSL1, OCEL1, OCIAD2, OGFOD2, OGG1, OMA1, ORAI3, ORC2, ORC4, ORC5, OSBPL1A, OSBPL5, OSBPL8, OSBPL9, OSGEP, OSGEPL1, OSR2, OTUB2, OTULINL, OXA1L, OXCT2, OXNAD1, OXR1, P2RX1, P2RY2, P2RY8, PAAF1, PACC1, PACS2, PAFAH1B3, PAICS, PAIP1, PARL, PARN, PARP1, PARP4, PARP8, PARVB, PARVG, PATZ1, PCBD1, PCCA, PCCB, PCDHB6, PCID2, PCIF1, PCK2, PCMTD2, PCYOX1, PCYOX1L, PCYT1B, PCYT2, PDCD2, PDCD4, PDE3B, PDE4DIP, PDE7B, PDGFD, PDHA1, PDHB, PDK2, PDLIM1, PDLIM2, PDPR, PEBP1, PECR, PEX1, PEX11B, PEX3, PEX6, PEX7, PFAS, PFDN4, PGLS, PGM1, PGM2, PGPEP1, PHACTR3, PHB1, PHB2, PHLPP1, PIERCE2, PIGB, PIGM, PIGN, PIGP, PIGU, PIH1D1, PIK3C2B, PIK3CB, PIK3R2, PIMREG, PIN1, PIN4, PIP4P2, PIPOX, PKN1, PKP4, PLA2G12A, PLA2G15, PLCG2, PLD1, PLEKHA2, PLEKHH1, PLOD1, PMS1, PMVK, PNKD, PNKP, PNMA6A, PNPLA3, PNPLA6, PNPO, POC1A, POLB, POLD1, POLD4, POLG2, POLI, POLR1B, POLR1G, POLR2G, POLR3B, POLR3GL, POLR3H, POMGNT2, PON2, POP5, POU2F1, POU4F2, PPA1, PPIE, PPIL3, PPIP5K2, PPM1E, PPM1H, PPOX, PPP1CC, PPP1R21, PPP1R27, PPP1R3E, PPP2R5C, PPP2R5D, PRAM1, PRDX3, PREB, PREX1, PRG2, PRG4, PRKACB, PRKAR2B, PRKX, PRLR, PRMT2, PRMT3, PRMT5, PRMT7, PRPS1, PRSS12, PSD4, PSEN2, PSIP1, PSMB10, PSMB8, PSMB9, PSMF1, PSMG1, PSTPIP1, PTBP3, PTCD2, PTDSS1, PTER, PTGES3, PTGR2, PTGR3, PTK2, PTK2B, PTPA, PTPN18, PTPN22, PTPN23, PTPRA, PTPRN2, PWWP2B, PYCARD, PYCR2, PYCR3, PYGL, QDPR, QPRT, QTGAL, RAB33A, RAB37, RAB3D, RAB40B, RAD17, RAD51B, RALBP1, RANGAP1, RANGRF, RAP1GDS1, RASA3, RASGRP2, RB1CC1, RBCK1, RBFA, RBKS, RBL2, RCCD1, RCHY1, RCL1, RECK, REPIN1, RERE, RET, RETREG2, REXO2, RFXANK, RGS14, RGS18, RGS19, RHEX, RHOBTB1, RHOBTB2, RHOT1, RIDA, RIMS3, RIOX2, RIPK3, RIPOR1, RITA1, RMDN1, RMND1, RMND5A, RNASEH2B, RNASET2, RNF113A, RNF13, RNF166, RNF175, RNF26, RNF44, RNF5, RNH1, RNPEP, RNPEPL1, ROGDI, RPAIN, RPE, RPIA, RPL13A, RPP25, RPP40, RPRD1A, RPUSD3, RRAS, RSL1D1, RSL24D1, RTRAF, RUBCNL, RUNX2, RUSF1, RUVBL1, RUVBL2, RWDD2A, RWDD2B, RXFP1, SAC3D1, SAMD13, SAMM50, SAPCD2, SARAF, SASH1, SATL1, SAYSD1, SCAMP1, SCAMP4, SCAMP5, SCAP, SCAPER, SCARB1, SCARB2, SCCPDH, SCFD2, SCLY, SCOC, SCRIB, SCRN2, SCRN3, SDCCAG8, SDHAF3, SDK1, SDSL, SEC16B, SELPLG, SEMA4D, SENP6, SEPHS1, SERBP1, SERGEF, SERINC3, SERPINB10, SERPINB2, SERPINH1, SESN1, SESN3, SETD4, SETDB2, SF3A2, SF3A3, SFXN3, SFXN4, SGSM3, SH3BGRL2, SH3GLB2, SHMT1, SIGIRR, SIGMAR1, SIMC1, SIPA1, SIRPB1, SIRT7, SKAP2, SKIC3, SKIC8, SLAIN1, SLC10A3, SLC12A9, SLC15A4, SLC17A5, SLC19A1, SLC1A1, SLC1A4, SLC1A5, SLC22A16, SLC22A5, SLC25A1, SLC25A10, SLC25A15, SLC25A22, SLC25A30, SLC25A37, SLC26A2, SLC27A2, SLC27A3, SLC29A1, SLC2A13, SLC2A4RG, SLC2A5, SLC2A9, SLC33A2, SLC35B2, SLC35B4, SLC35E2B, SLC35G2, SLC38A5, SLC39A10, SLC39A11, SLC39A3, SLC39A4, SLC41A3, SLC43A1, SLC44A1, SLC45A4, SLC66A1, SLC66A3, SLC67A1, SLC8A1, SLCO4C1, SLFN12, SLITRK5, SMAD6, SMARCA2, SMARCAD1, SMARCAL1, SMIM11, SMIM8, SMYD3, SNAPC3, SNAPC5, SNRNP25, SNTB1, SNU13, SNUPN, SNX1, SNX10, SNX14, SNX17, SNX18, SNX24, SNX30, SNX7, SORBS3, SORD, SOX12, SP2, SPATA13, SPATA7, SPATC1L, SPECC1, SPG11, SPIDR, SPPL2B, SPR, SPTBN1, SPTLC2, SQLE, SREBF1, SREK1IP1, SRPK2, SRSF8, SSBP4, SSH3, SSNA1, ST14, ST3GAL3, ST6GALNAC4, STAG2, STAR, STARD13, STAU2, STEAP3, STIMATE, STK24, STK32C, STK38L, STOML2, STRBP, STUB1, STX7, STX8, STXBP2, STXBP6, SUCLG2, SUMF1, SUN2, SUPT3H, SUSD3, SYK, SYNCRIP, SYNJ2, SYNPO2, SYTL1, TADA3, TARBP1, TASL, TAX1BP1, TBC1D1, TBC1D14, TBC1D15, TBC1D22A, TBC1D32, TBC1D5, TBC1D7, TBC1D8B, TBCB, TBCE, TBL1XR1, TCAIM, TCEA2, TCEA3, TCFL5, TCIRG1, TCTA, TDRD3, TDRD7, TEAD4, TEC, TESC, TESMIN, TEX15, TEX264, TFB1M, TFDP2, TFIP11, TGM4, TGM5, THAP6, THBS4, THOC3, THYN1, TIMM8A, TIMP2, TK2, TLE1, TLR2, TM7SF2, TM7SF3, TMCO6, TMEM101, TMEM106B, TMEM121B, TMEM131L, TMEM14A, TMEM154, TMEM160, TMEM187, TMEM229B, TMEM243, TMEM42, TMEM50B, TMEM53, TMEM63A, TMEM71, TMEM87B, TMEM9, TMEM97, TMOD1, TMT1A, TMT1B, TMTC4, TNRC6C, TNS1, TNS3, TOM1L1, TOMM20, TOP2B, TOR2A, TPCN1, TPK1, TPM1, TPP2, TPRG1L, TRAF3IP3, TRAM2, TRANK1, TRAP1, TRAPPC2, TRAPPC9, TRHDE, TRIM14, TRIM45, TRIM58, TRPC5, TRPM2, TRPM4, TRPM8, TRPT1, TRPV2, TSEN15, TSEN2, TSHZ1, TSNAX, TSPAN2, TSPAN32, TST, TTBK2, TTC39C, TTC5, TTC7A, TTC8, TTC9C, TTLL1, TTLL12, TUBA4A, TXLNG, TXNRD2, TXNRD3, U2SURP, UBA7, UBAC2, UBE2E3, UBE2J1, UBE3D, UBE4B, UBL4A, UBL7, UBR5, UBTF, UCHL5, UCK2, UHRF2, UNC13D, UNC93B1, UQCC2, URGCP, USP2, USP21, USP31, USP32, USP4, USP48, UTP6, UTRN, UVRAG, VAMP4, VAMP8, VANGL1, VDAC3, VIT, VKORC1L1, VLDLR, VPS13A, VPS25, VPS26B, VPS28, VPS35, VPS36, WAS, WASHC3, WASHC5, WDFY2, WDFY4, WDR12, WDR18, WDR3, WDR41, WDR45, WDR49, WDR54, WDR59, WDR70, WDR74, WDR91, WIPF1, WIPI2, WLS, WWC1, WWOX, XK, XPC, XPNPEP3, XPOT, XYLT2, YIF1B, YIPF3, YPEL3, ZBTB44, ZBTB47, ZC3H6, ZC4H2, ZCCHC7, ZDHHC12, ZDHHC23, ZDHHC3, ZDHHC4, ZFAND1, ZFP28, ZFP36L2, ZFP64, ZFP69, ZFP90, ZFTRAF1, ZFYVE26, ZHX3, ZMAT5, ZMYM3, ZMYND12, ZNF114, ZNF285, ZNF296, ZNF302, ZNF395, ZNF438, ZNF439, ZNF500, ZNF512, ZNF521, ZNF536, ZNF557, ZNF57, ZNF589, ZNF618, ZNF627, ZNF639, ZNF652, ZNF658, ZNF662, ZNF692, ZNF74, ZNF766, ZNF77, ZNRD2, ZNRF2, ZRANB3, ZSCAN2
